Paper: PMC7896317
Source: Rummagene, which extracts columns of genes from supplementary tables. Genes are given as human symbols even where the study used another organism, and not in the table's order.

Column: pnas.2016648118.sd01.xlsx-shared_table-Gene_symbo
Genes (2054): A1CF, A3GALT2, A4GALT, ABCA1, ABCA13, ABCC1, ABCC5, ABCG1, ABCG4, ABHD16A, ABI1, ABLIM2, ABRACL, ABTB2, ACE, ACER3, ACOD1, ACOT9, ACOXL, ACP3, ACP5, ACSL1, ACTB, ACTR2, ACTR3, ACVR1, ACYP2, ADAM17, ADAM21, ADAMTS1, ADAMTS13, ADAMTS14, ADAMTS4, ADAMTS5, ADAMTS6, ADAMTS7, ADAMTS9, ADAP2, ADAR, ADGB, ADGRB1, ADGRE1, ADGRF1, ADGRG2, ADGRG6, ADGRG7, ADGRL2, ADGRV1, ADHFE1, ADM, ADORA2A, ADORA2B, ADORA3, ADPRM, AEBP2, AFAP1L2, AFF1, AFTPH, AGRN, AGTRAP, AHR, AHRR, AIDA, AIF1, AIM2, AK4, AKAP12, AKAP13, AKNA, AKT3, ALAS1, ALDH1B1, ALDH1L1, ALOX12, ALPK1, ALPK2, AMIGO2, AMIGO3, AMMECR1, AMN1, AMOTL2, ANGPT1, ANKFY1, ANKIB1, ANKLE2, ANKMY1, ANKRD17, ANKRD33B, ANKRD66, ANKS1A, ANP32A, ANTXR1, ANXA1, ANXA7, AOAH, AP3B1, AP3M2, APAF1, APBA1, APOBEC4, APOD, APOL6, APOOL, APPL1, AR, ARAP1, AREL1, ARF4, ARG2, ARHGAP17, ARHGAP31, ARHGAP8, ARHGEF28, ARHGEF3, ARHGEF37, ARID4A, ARID5A, ARID5B, ARL4A, ARL5C, ARMC7, ARMC8, ARMCX6, ARNT2, ARRDC4, ARSI, ARSJ, ART3, ASAH2, ASAP3, ASB13, ASB2, ASCC3, ASF1A, ASPRV1, ASS1, ATAD1, ATAD2B, ATF3, ATF7IP2, ATG16L1, ATM, ATP10A, ATP11B, ATP13A1, ATP13A4, ATP1B3, ATP2B1, ATP2B4, ATP6V1E1, ATP8A1, ATRIP, ATRNL1, ATXN7, ATXN7L1, AWAT2, AXL, AZI2, B2M, B3GALT1, B3GNT2, B3GNT5, B4GALT5, BAIAP2L1, BATF, BATF2, BAZ2A, BBX, BCAM, BCKDHB, BCL10, BCL11A, BCL2L15, BCL3, BCL9, BCO2, BDKRB1, BEND6, BEND7, BFAR, BICDL2, BIRC2, BIRC3, BLNK, BLOC1S6, BMP1, BMP10, BMP2, BMPER, BOC, BPIFC, BRAF, BRD2, BRI3, BRINP1, BRWD3, BST1, BST2, BTG1, BTG2, BTLA, C1RL, C2, C3, C3AR1, C4B, CAB39L, CABP4, CACHD1, CACNB1, CACNB2, CACNB3, CACNB4, CACNG6, CACNG8, CACYBP, CADPS2, CALCRL, CALHM6, CAMK2D, CAMKK2, CAMLG, CAPN5, CAPNS2, CAPZA2, CARHSP1, CARMIL1, CASK, CASP1, CASP12, CASP3, CASP4, CASP7, CASP8, CASZ1, CAV1, CCDC122, CCDC146, CCDC154, CCDC25, CCDC39, CCDC50, CCDC6, CCDC71L, CCDC86, CCDC88B, CCL17, CCL2, CCL20, CCL22, CCL24, CCL3, CCL4, CCL5, CCL7, CCL8, CCND2, CCNG2, CCNJ, CCNL1, CCNL2, CCR1, CCR3, CCR5, CCR7, CCR9, CCRL2, CCSER1, CCT3, CCZ1, CD14, CD164, CD180, CD200, CD247, CD274, CD2AP, CD300E, CD38, CD40, CD44, CD47, CD52, CD55, CD69, CD70, CD74, CD80, CD82, CD83, CD86, CD8A, CDC42EP2, CDH11, CDH15, CDH5, CDHR4, CDK12, CDKL3, CDKL5, CDKN1A, CDKN2B, CDS1, CDYL2, CEBPB, CEBPD, CEMIP, CEMIP2, CENPE, CEP350, CEP85L, CEPT1, CERS6, CFAP210, CFAP251, CFAP43, CFAP54, CFAP74, CFB, CFLAR, CGAS, CGGBP1, CGN, CH25H, CHAC2, CHD1, CHD7, CHIC1, CHIC2, CHMP1B, CHMP4B, CHMP5, CHRNA5, CHST1, CHST15, CHST7, CHSY3, CIAO2B, CIAO3, CIITA, CISH, CITED2, CLCA1, CLCF1, CLCN1, CLCN6, CLCN7, CLDN23, CLDND1, CLEC12A, CLEC1A, CLEC1B, CLEC2D, CLEC4D, CLEC4E, CLEC5A, CLEC7A, CLEC9A, CLIC4, CLIC5, CLINT1, CLMP, CLTRN, CLVS1, CMKLR1, CMPK2, CMTM6, CMTR1, CNEP1R1, CNKSR1, CNKSR2, CNN3, CNOT12, CNP, CNTRL, COA5, COBLL1, COCH, COL11A2, COL15A1, COL18A1, COL19A1, COL20A1, COL27A1, COL4A2, COL4A3, COL5A3, COL9A3, COP1, COQ10B, CORO2A, COX15, COX17, COX18, CP, CPAP, CPD, CPEB3, CPEB4, CPNE3, CPNE9, CPSF2, CRBN, CREB3L4, CREB5, CREM, CRIM1, CRIPTO, CRLF3, CRTAM, CRYBA4, CSF1, CSF2, CSF2RB, CSF3, CSF3R, CSMD1, CSRNP1, CSRP1, CST7, CTRL, CTSC, CTU1, CUBN, CUL1, CUL2, CUTC, CWF19L2, CX3CL1, CXCL1, CXCL10, CXCL11, CXCL16, CXCL2, CXCL3, CXCL5, CXCL9, CYBB, CYCS, CYFIP1, CYP26C1, CYP7B1, CYRIA, CYSLTR2, CYTH1, CYYR1, DAAM1, DAXX, DBNL, DCBLD2, DCK, DCLRE1C, DCN, DCP1A, DCP2, DDC, DDHD1, DDX10, DDX24, DDX4, DDX60, DEDD, DENND1A, DENND1B, DENND2A, DENND6B, DENR, DGAT2, DGKH, DHH, DHX40, DHX58, DIAPH2, DLGAP4, DLL1, DLL4, DLX1, DMTF1, DMTN, DNAAF11, DNAAF3, DNAH12, DNAH5, DNAJA1, DNAJA2, DNAJB6, DNAJC1, DNAJC13, DNASE1L3, DNHD1, DOCK10, DOCK11, DOCK4, DOCK8, DPEP3, DPF2, DPP4, DPYSL2, DR1, DRAM1, DRAM2, DSE, DST, DTWD1, DTX2, DTX3L, DUSP1, DUSP16, DUSP2, DUSP28, DUSP5, DUSP8, DYNC1H1, DYNC1I2, DYRK2, EAPP, EBI3, EDA2R, EDN1, EEF1AKMT4, EEF1AKMT4-ECE2, EEIG2, EFHB, EFNA2, EGFR, EGR1, EGR2, EHD1, EHD3, EHD4, EHF, EID3, EIF2AK2, EIF4G2, EIF6, ELL2, ELL3, ELMOD2, ELOA, ELOVL2, ELOVL4, ELP5, EML2, EMX2, ENG, ENPP2, ENPP4, ENPP5, EP400, EPHA4, EPS8L1, EPSTI1, EREG, ERMAP, ERRFI1, ESPN, ESR1, ETNK1, ETNK2, ETS2, ETV3, ETV3L, ETV6, EVA1B, EVI2A, EVL, EXOC3L4, EXT1, EZR, F10, F11R, F3, F7, F8, FABP3, FAM114A1, FAM131B, FAM133B, FAM20C, FAM3B, FAM53C, FAP, FAS, FAT2, FAT4, FBN1, FBRS, FBRSL1, FBXL22, FBXO39, FBXO4, FBXO42, FBXW11, FCER1G, FCF1, FCGR1A, FCGR2B, FCHSD2, FCRLB, FEZ2, FGL2, FGR, FHL3, FHOD3, FIGNL2, FILIP1, FILIP1L, FKBPL, FLNB, FLRT2, FLRT3, FLT1, FLT4, FLVCR2, FMNL2, FMOD, FMR1, FNBP1L, FNBP4, FNDC1, FNDC3A, FNDC7, FOLR1, FOS, FOXF1, FOXP1, FOXP4, FPR1, FPR2, FPR3, FRMD4A, FRMD4B, FRMD5, FSCN1, FSTL1, FURIN, FUT8, FXR1, FYB1, FYRD1, FZD1, FZD5, G3BP2, GAB1, GADD45B, GADD45G, GALNT7, GAREM2, GAS7, GBGT1, GBP2, GBP3, GBP4, GBP5, GBP6, GBP7, GCA, GCH1, GCNT2, GDA, GDNF, GDPD1, GEM, GFI1, GFI1B, GFPT1, GFPT2, GGCT, GIPC3, GJA1, GJB2, GK, GLIPR1, GLIPR2, GLRX, GMPPB, GNA13, GNA14, GNA15, GNB4, GNG12, GNG4, GNL1, GNRHR, GOLGA3, GP6, GPBP1, GPC1, GPD2, GPHN, GPR108, GPR132, GPR15, GPR161, GPR33, GPR39, GPR4, GPR55, GPR84, GPR85, GPRC5C, GPSM2, GRAMD1A, GRAP, GRINA, GRIPAP1, GRK3, GRM5, GSAP, GSDMD, GSPT1, GSTT1, GSTT4, GTF2F1, GTPBP2, GYPC, H2AC25, H3-3B, HAMP, HAP1, HAS1, HAS2, HAT1, HBEGF, HCAR2, HCK, HCLS1, HDAC1, HDC, HEATR5B, HEATR6, HEATR9, HEG1, HELZ2, HENMT1, HERC1, HERC6, HERPUD2, HGF, HINFP, HIP1R, HIPK2, HIVEP1, HIVEP2, HIVEP3, HK1, HK2, HK3, HLX, HMBOX1, HMCN2, HMGN3, HNRNPH2, HOMER1, HOOK2, HOPX, HOXB2, HP, HPN, HRC, HRH2, HS3ST3A1, HSD17B11, HSH2D, HSPA1A, HSPA1B, HSPA1L, HSPA5, HSPB7, HSPG2, HTR1B, HTR2A, HTRA1, HTRA4, ICAM1, ICAM5, ICOSLG, ID2, ID3, IDNK, IDO2, IER2, IER3, IFI35, IFI44, IFIH1, IFIT1, IFIT2, IFIT3, IFITM1, IFITM2, IFITM3, IFITM5, IFNAR1, IFNAR2, IFNB1, IFNGR2, IFT22, IFT57, IGBP1, IGF2BP1, IGF2BP2, IGF2BP3, IGFBP3, IGLON5, IGSF3, IGSF5, IGSF6, IGSF8, IGSF9, IKBKB, IKBKE, IKZF1, IKZF2, IL10, IL10RA, IL12A, IL12B, IL12RB1, IL13RA1, IL13RA2, IL15, IL15RA, IL17RD, IL18, IL18BP, IL18RAP, IL19, IL1A, IL1B, IL1RAP, IL1RN, IL20RB, IL21R, IL23A, IL23R, IL27, IL2RA, IL2RG, IL33, IL36A, IL36G, IL4I1, IL4R, IL6, IL7, ILDR1, INCA1, INHBA, INHBB, INPP1, INPP5B, INPP5K, INSL6, INSRR, INTS12, INTS9, INTU, IQSEC2, IRAK2, IRAK3, IRF1, IRF2, IRF5, IRF7, IRF8, IRF9, IRGM, IRX3, ISG15, ISG20, ISM1, ISOC1, IST1, ITGA2, ITGA4, ITGA5, ITGA9, ITGAE, ITGAL, ITGAV, ITGB1BP2, ITGB8, ITK, ITPKA, ITPKB, ITPR1, ITPR2, ITPRIPL2, JADE2, JAG1, JAK2, JAM2, JAML, JARID2, JDP2, JPT1, JUNB, KALRN, KARS1, KAT2B, KAT6A, KATNA1, KCNA3, KCNAB1, KCNG3, KCNH1, KCNH4, KCNQ5, KCNRG, KCTD10, KCTD12, KCTD14, KDM4A, KDM6B, KDM7A, KDR, KEAP1, KHDRBS1, KHNYN, KIF5C, KLF3, KLF6, KLF7, KLF8, KLHL18, KLHL41, KLRG2, KLRK1, KMO, KPNA3, KREMEN1, KRIT1, KRT222, KTN1, KYAT3, KYNU, LACC1, LAD1, LAG3, LAMA4, LAMC2, LANCL2, LANCL3, LAP3, LAPTM4A, LARP1, LATS1, LCAT, LCK, LCN2, LCOR, LCP1, LCP2, LENG9, LETM2, LGALS3BP, LGALS8, LGALS9, LGI2, LHX2, LIF, LIMS1, LIPE, LIPG, LIX1, LMCD1, LMO4, LNPEP, LNPK, LNX1, LOX, LOXL4, LPAR1, LPCAT2, LPIN2, LRCH1, LRCH3, LRP10, LRP11, LRP4, LRRC25, LRRC32, LRRC4, LRRC51, LRRC59, LRRC63, LSM14A, LST1, LTA, LTB, LTBP1, LTBP2, LUM, LY6E, LY6S, LY75, LY86, LY9, LY96, LYN, LYRM1, LYSMD2, LZTFL1, M6PR, MAB21L3, MACC1, MAF, MAFF, MAFK, MAGEE2, MAGOHB, MALT1, MAML2, MAN2A1, MAP2, MAP2K1, MAP2K4, MAP3K8, MAPK1IP1L, MAPKAPK2, MAPKBP1, MAPRE2, MARCKS, MARCKSL1, MARCO, MARF1, MARK1, MARK2, MAST4, MAX, MB21D2, MBNL2, MCEMP1, MCL1, MCM10, MCMBP, MCMDC2, MCOLN2, MCUR1, MDFIC, MDM2, MECP2, MED12L, MED13, MED13L, MED28, MEFV, MEIKIN, MET, MFAP3L, MFSD6L, MGAM, MGAT4A, MGST2, MICALL2, MID1, MIER1, MIER3, MILR1, MINPP1, MISP, MITD1, MITF, MKX, MLKL, MLLT3, MLLT6, MLXIP, MMP10, MMP12, MMP13, MMP14, MMP2, MMP25, MMP3, MMP9, MNDA, MNMIP1, MOB1B, MOB3B, MOB3C, MOCS1, MOCS2, MORC3, MORF4L2, MOV10, MPP1, MRC1, MREG, MROH8, MRPL52, MS4A14, MS4A4A, MS4A7, MSANTD1, MSANTD3, MSI2, MSR1, MSS51, MT-ATP6, MTCP1, MTDH, MTFR2, MTHFR, MTHFS, MTM1, MTMR11, MTMR14, MTMR7, MTTP, MTUS1, MUC1, MVP, MX1, MX2, MXD1, MXRA8, MYADM, MYBPC3, MYCBP2, MYCL, MYD88, MYH15, MYO10, MYO18B, MYO1G, N4BP1, NAA25, NAB1, NAB2, NADK, NAP1L2, NAT2, NAV3, NCF1, NCF4, NCK1, NCOA1, NCOA5, NCOA7, NEB, NECAP1, NECTIN2, NECTIN4, NEURL3, NEUROD4, NFIL3, NFKB1, NFKB2, NFKBIA, NFKBIB, NFKBID, NFKBIE, NFKBIL1, NFKBIZ, NFXL1, NHS, NIBAN1, NINJ1, NIPAL1, NKX2-3, NLGN2, NLRC5, NLRP3, NMI, NMNAT2, NOCT, NOD1, NOD2, NOL10, NONO, NOS2, NOTCH1, NOTCH2, NOX1, NOXRED1, NPC2, NPEPPS, NPR1, NR1H3, NR1I4, NR3C1, NR4A2, NR4A3, NRG1, NRG4, NRP2, NSD3, NSMAF, NSRP1, NT5C1A, NT5C3A, NTN1, NTNG2, NTS, NUAK2, NUB1, NUDT13, NUDT17, NUDT9, NUP98, NUPR1, NXPE3, NYAP2, OAF, OAS2, OAS3, OASL, OCIAD1, OGFR, OGFRL1, OLR1, OMP, OPRD1, ORAI2, OSGIN2, OSM, OSMR, OTUD1, OTUD5, P2RX4, P2RX5, P2RY10, P2RY13, P2RY14, P3H2, P4HA1, PACSIN1, PAG1, PALLD, PALM2AKAP2, PAMR1, PAPPA2, PAPSS2, PARP10, PARP11, PARP12, PARP14, PARP3, PARP4, PARP8, PARP9, PAX4, PAX5, PBX1, PCDH10, PCDH17, PCDH19, PCDH7, PCGF5, PCP4, PCSK7, PDCD1, PDCD10, PDCD1LG2, PDE10A, PDE11A, PDE1B, PDE4B, PDE7B, PDGFB, PDGFRB, PDGFRL, PDK3, PDLIM1, PDPN, PDSS1, PDZD2, PDZRN3, PECAM1, PEG10, PELI1, PENK, PERM1, PFKFB3, PGAP2, PGGT1B, PGS1, PHACTR1, PHC2, PHF21A, PHF6, PHIP, PHLDA1, PHLPP1, PI15, PI4K2A, PI4K2B, PIGV, PIK3AP1, PIK3CD, PIK3IP1, PIK3R5, PIK3R6, PILRA, PIM1, PIM2, PIP5K1A, PITPNM1, PIWIL4, PKN2, PLA1A, PLA2G4A, PLA2G4C, PLA2G4F, PLA2R1, PLAAT3, PLAC8, PLAG1, PLAGL1, PLAGL2, PLAT, PLAUR, PLCB3, PLCD1, PLCL2, PLEK, PLEK2, PLEKHA2, PLEKHA4, PLEKHF2, PLEKHG1, PLEKHG2, PLEKHN1, PLEKHO2, PLET1, PLK2, PLOD3, PLPP1, PLPP3, PLSCR1, PLSCR2, PLXDC2, PMEPA1, PML, PNP, PNPT1, PNRC1, PODXL, POLB, POLDIP3, POLR2G, POU2F2, POU3F1, PPA1, PPFIA3, PPFIBP1, PPFIBP2, PPHLN1, PPIP5K2, PPM1K, PPM1L, PPM1N, PPP1R10, PPP1R11, PPP1R12A, PPP1R15A, PPP1R15B, PPP2R2A, PPP2R5A, PPP4R2, PPP6R1, PRDM1, PRDM9, PRDX1, PRDX5, PREX1, PRICKLE1, PRKCD, PRKCE, PRKCG, PRKCQ, PRKG1, PRKX, PRM1, PRNP, PROCR, PRPF38A, PRPF4, PRR5L, PRR7, PRRC2C, PRRG4, PSD4, PSMA2, PSMA3, PSMA4, PSMA5, PSMA6, PSMB10, PSMB6, PSMB8, PSMB9, PSMD10, PSME1, PSME2, PSME4, PSTPIP2, PTAFR, PTBP3, PTCD1, PTCH1, PTCHD4, PTGER4, PTGES, PTGS2, PTPN13, PTPN14, PTPN2, PTPRC, PTPRF, PTPRJ, PTPRO, PTPRU, PTTG1, PTX3, PVR, RAB10, RAB11FIP1, RAB12, RAB19, RAB20, RAB21, RAB22A, RAB29, RAB30, RAB32, RAB38, RAB3IP, RAB43, RAB5A, RAB8B, RAB9A, RABGEF1, RAC2, RAC3, RALGDS, RANBP2, RAP1B, RAP2C, RAPGEF2, RARS1, RASA4, RASGEF1B, RASGRF1, RASGRP1, RASIP1, RASSF4, RAX, RBBP8, RBL1, RBM11, RBM41, RBM43, RBM7, RBMS1, RBMS2, RBPJ, RBPMS, RC3H2, RCL1, RCN1, RCVRN, RD3, RDH5, REL, RELA, RELB, REM1, REPS1, REXO4, RFFL, RFTN1, RFX5, RGL1, RGS1, RGS14, RGS16, RHBDF2, RHBG, RHOC, RHOG, RHOH, RIC1, RICTOR, RIGI, RILPL1, RILPL2, RIN2, RIN3, RIOK3, RIOX2, RIPK2, RIPOR3, RMDN3, RNASE10, RND1, RND3, RNF114, RNF115, RNF135, RNF139, RNF14, RNF144A, RNF145, RNF149, RNF152, RNF180, RNF19B, RNF213, RNF214, RNF225, RNF24, RNF31, RNF34, RNF4, RNPEPL1, ROBO1, ROBO2, ROCK1, RPE, RPS6KA3, RRAD, RRAS2, RRBP1, RSAD2, RSBN1, RSL24D1, RSPO3, RTL5, RTN1, RTN2, RTP4, RUBCNL, RUFY3, RUMY1, S100A11, S100A9, SAA1, SAG, SAMD15, SAMD4B, SAMD9L, SAMHD1, SAMSN1, SAP30, SASH1, SAT1, SAV1, SBDS, SBNO2, SCARF1, SCFD1, SCHIP1, SCIMP, SCML4, SCN1B, SCN3A, SCO1, SCUBE3, SCYL2, SDC4, SDCBP2, SDE2, SEC23B, SEC23IP, SEC24B, SELE, SELENOT, SELENOW, SELL, SELP, SEMA3C, SEMA4A, SEMA4C, SEMA4D, SEMA4F, SEMA5A, SEMA6D, SEMA7A, SERINC4, SERP1, SERPINB2, SERPINB9, SERPINC1, SERPINE1, SERPING1, SERTAD1, SERTAD2, SERTAD3, SESN3, SETD1B, SETDB2, SFMBT2, SFRP1, SGCB, SGK1, SGK3, SH2D4A, SH2D6, SH3BGRL, SH3BP4, SH3BP5, SH3GLB1, SH3KBP1, SHF, SHISA3, SHROOM3, SHROOM4, SIDT1, SIGLEC1, SIK3, SIPA1L1, SIX1, SKIL, SLAMF1, SLAMF6, SLAMF7, SLAMF8, SLAMF9, SLC11A2, SLC12A4, SLC12A9, SLC13A3, SLC15A2, SLC15A3, SLC16A10, SLC16A2, SLC17A8, SLC1A1, SLC1A2, SLC1A6, SLC23A2, SLC25A12, SLC25A17, SLC25A22, SLC25A25, SLC25A37, SLC25A43, SLC27A2, SLC28A2, SLC2A6, SLC30A1, SLC30A4, SLC31A1, SLC31A2, SLC39A1, SLC39A14, SLC39A2, SLC39A4, SLC44A1, SLC49A4, SLC4A11, SLC4A7, SLC67A2, SLC6A12, SLC6A19, SLC6A4, SLC7A11, SLC7A2, SLC7A7, SLC7A8, SLC9A1, SLC9D1, SLCO2A1, SLCO2B1, SLCO3A1, SLFN12, SLFN5, SLIRP, SLPI, SLX4IP, SMCR8, SMG7, SMG8, SMIM3, SMOX, SMPDL3B, SMYD1, SNAI1, SNAI2, SND1, SNN, SNRNP35, SNTB1, SNW1, SNX10, SNX18, SNX2, SNX20, SOCS1, SOCS2, SOCS3, SOCS7, SOD2, SOD3, SOWAHC, SOX5, SP100, SP110, SP140, SPACA6, SPATA13, SPATA25, SPATS2L, SPEN, SPHK1, SPHK2, SPI1, SPIC, SPINK2, SPINT2, SPOP, SPPL2A, SPRED1, SPRYD7, SPSB1, SPTA1, SPTBN2, SPTLC2, SPTY2D1, SQSTM1, SRC, SRGAP2, SRGN, SRPRA, SSC5D, ST18, ST3GAL1, ST3GAL3, ST3GAL4, ST3GAL5, ST3GAL6, ST7, ST8SIA6, STAG2, STAP1, STAP2, STARD3, STARD5, STARD7, STARD8, STAT1, STAT2, STAT3, STAT5A, STAU1, STC1, STEAP4, STIM2, STK38L, STK39, STK40, STOML1, STX11, STX16, STX6, STXBP1, STXBP3, STXBP6, STYK1, SUCO, SUMO1, SUSD2, SUSD6, SVBP, SWAP70, SYF2, SYK, SYNE2, SYNJ1, SYNPO2, SYT7, SYVN1, TAB2, TACR2, TAF7, TAGAP, TAL2, TANK, TAOK3, TAP1, TAP2, TAPBP, TAPBPL, TARM1, TASOR2, TAX1BP1, TBC1D1, TBC1D13, TBK1, TBX15, TBX3, TCEA1, TCF4, TCF7L2, TCIRG1, TDRD7, TEAD1, TEFM, TENM4, TENT2, TENT4A, TENT5A, TENT5C, TENT5D, TES, TET2, TEX12, TEX14, TFEC, TFG, TGFBR3L, TGM2, TGS1, THBS1, THEMIS2, TICAM1, TIFA, TIFAB, TIMD4, TIMELESS, TIMP1, TIMP3, TIPARP, TIPE3, TJP1, TLE3, TLE4, TLK2, TLR1, TLR2, TLR3, TLR6, TLR7, TLR8, TLR9, TM9SF4, TMA16, TMBIM4, TMBIM6, TMCC3, TMED5, TMEM100, TMEM128, TMEM131, TMEM132E, TMEM140, TMEM168, TMEM170B, TMEM171, TMEM176A, TMEM176B, TMEM178A, TMEM184B, TMEM200B, TMEM202, TMEM219, TMEM229B, TMEM243, TMEM26, TMEM266, TMEM45A, TMEM50B, TMEM67, TMEM68, TMEM72, TMEM86B, TMIGD1, TMIGD3, TMOD3, TMTC2, TNC, TNF, TNFAIP2, TNFAIP3, TNFAIP6, TNFRSF11B, TNFRSF14, TNFRSF1A, TNFRSF1B, TNFRSF8, TNFRSF9, TNFSF10, TNFSF15, TNFSF18, TNFSF4, TNFSF8, TNFSF9, TNIP1, TNIP3, TNN, TNNI3, TNNT2, TOR1AIP1, TOR1AIP2, TOR3A, TOX4, TPBG, TPM4, TPPP3, TPST1, TRA2A, TRAF1, TRAF2, TRAF5, TRAFD1, TREML2, TREML4, TREX1, TRIB1, TRIM13, TRIM14, TRIM17, TRIM21, TRIM25, TRIM26, TRIM36, TRIM56, TRIM6, TRIM69, TRIOBP, TRIP10, TRIP12, TRMT1L, TRMT61B, TRPM4, TRPM6, TSLP, TSPAN15, TSPAN3, TSPAN33, TSPO, TSTD1, TTC16, TTC39B, TTC39C, TTC9C, TTLL2, TUBA8, TUT4, TUT7, TWIST1, TXK, TXLNB, TXLNG, TXN, TYK2, TYRO3, UBA6, UBA7, UBC, UBE2D3, UBE2E1, UBE2E2, UBE2F, UBE2L6, UBE2Z, UBR4, UBTD1, UBTD2, UGCG, UNC45B, UNC5C, UNC80, UNC93A, UNC93B1, UPP1, URGCP, USB1, USF1, USP12, USP15, USP18, USP25, USP32, USP40, USP42, USP43, USP47, VASH1, VASN, VASP, VCAM1, VCAN, VCPIP1, VEGFC, VGF, VMA21, VMP1, VNN1, VOPP1, VPS13D, VPS37B, VPS37C, VPS54, VRK2, VTA1, VWA3B, WARS1, WDFY2, WDR37, WDR43, WDR59, WHAMM, WNT5A, WNT6, WSB2, WSCD2, XAF1, XCR1, XDH, XKR8, XRN1, XRN2, XYLT2, YIPF6, YJU2, YME1L1, YTHDF1, YWHAZ, ZBP1, ZBTB21, ZBTB32, ZBTB46, ZBTB5, ZBTB7A, ZC2HC1A, ZC3H12A, ZC3H12C, ZC3H6, ZC3H7A, ZC3HAV1, ZCCHC2, ZCWPW2, ZDHHC15, ZDHHC2, ZEB1, ZEB2, ZFAND5, ZFHX4, ZFP36, ZFP37, ZFPM2, ZHX2, ZMYND15, ZNF319, ZNFX1, ZNRF1, ZSWIM4, ZSWIM5, ZUP1, ZYX
